Gene lists read by software from the paper's tables and supplementary files (Rummagene). Names were converted to human gene symbols, whatever the organism studied; row order is not kept.

Genes (7): CD274, CTLA4, EGFR, ERBB2, MSLN, TNFRSF17, VEGFA
Column: KMAB_17_2560893.nxml-Table_1-Target

Paper: PMC12452430
